Gene lists read by software from the paper's tables and supplementary files (Rummagene). Names were converted to human gene symbols, whatever the organism studied; row order is not kept.

Genes (1050): ABCA5 ABHD17A ABHD18 ABTB3 ACAP2 ACBD5 ACTB ACTN4 ACTR2 ACTR3 ADD3 ADGRE5 ADNP AEBP2 AGO3 AGPAT4 AGTPBP1 AHCYL2 AKNA ALG13 ALOX5AP ANK3 ANKH ANKHD1 ANKIB1 ANKRD13C ANKRD17 ANKRD27 ANO6 ANXA2 ANXA5 AOAH AP1S2 AP2B1 AP3B1 APBA2 APBB1IP APOBEC3G APPBP2 ARAP2 ARB2A AREG ARFGEF1 ARGLU1 ARHGAP10 ARHGAP15 ARHGEF3 ARID1B ARID2 ARID4A ARID5B ARL5B ARL6IP6 ARMC8 ARPC1B ARPC2 ARPC3 ARPC5 ARPC5L ARRB2 ASAP1 ASH1L ASTL ASXL1 ATF3 ATF7IP ATP10A ATP1A1 ATP1B1 ATP2A2 ATP2B1 ATP2B4 ATP5F1E ATP8A1 AUTS2 AVL9 B3GALNT2 B4GALT1 B4GALT4 BAG3 BATF BBX BCL11B BCL2L11 BCL3 BHLHE40 BICDL1 BIRC3 BIRC6 BLOC1S1 BMPR2 BNIP3L BPGM BRAF BRD10 BRK1 BRMS1L BRWD1 BTBD10 BTBD7 BTG1 BTG2 C12orf75 C1orf56 CACYBP CADM1 CAMK4 CAP1 CASK CASP8 CASS4 CAST CBFA2T2 CBL CBLB CCDC167 CCDC186 CCDC6 CCDC91 CCL3 CCL3L1 CCL4 CCM2 CCND2 CCND3 CCNH CCNL1 CCNY CD101 CD164 CD226 CD247 CD4 CD40LG CD52 CD63 CD69 CD7 CD74 CD8B CD99 CDC14A CDK13 CDK19 CDK8 CDKN2D CEACAM21 CEBPB CELF1 CELF2 CENPK CENPP CEP350 CEP57 CEP78 CERT1 CFL1 CFLAR CGGBP1 CHD9 CHN1 CHORDC1 CHST12 CITED2 CKAP2 CKLF CLASP2 CLEC2B CLIC1 CLK1 CLTC CMC1 CNOT2 CNOT6 COG5 COPB1 CORO1A COTL1 COX6A1 COX6C CPT1A CRADD CREM CRIP1 CRTAM CRYBG1 CSGALNACT2 CSTB CTDSPL2 CTLA4 CTSC CTSD CTSS CTSW CUL4A CX3CR1 CXCL13 CXCR4 CXorf38 CYCS CYFIP2 CYRIB CYTIP DBI DCAF10 DCAF5 DDHD1 DDX18 DDX3X DDX3Y DDX46 DDX6 DECR1 DEDD2 DENND1B DENND4A DGKH DHX36 DICER1 DIP2A DLG1 DNAAF9 DNAJA1 DNAJA4 DNAJB1 DNAJB4 DNAJB6 DOCK2 DOK2 DPYD DUSP1 DUSP10 DUSP2 DUSP4 DYM DYNLL1 DZIP3 EEA1 EEF1A1 EEF1B2 EEF1D EEF1G EEF2 EFHD2 EFR3A EGR1 EID1 EIF1AX EIF1AY EIF1B EIF2AK3 EIF2S3 EIF4A2 EIF4E ELF1 ELF2 ELL2 ELOB EMP3 EP300 EPC2 EPS15 EPSTI1 ERBIN ERCC1 ERO1B ERP44 ETS1 ETV1 EXOC6B FABP5 FAF1 FAM107B FAM117B FAM13B FAM3C FAR1 FAS FAU FBXL17 FBXL20 FBXO11 FBXO33 FBXO34 FBXW7 FCGR3A FCHSD2 FER FGFBP2 FKBP5 FNDC3A FNIP1 FOS FOSB FOXJ3 FOXK2 FOXN2 FOXO1 FRYL FTL FYB1 G2E3 GADD45B GALNT1 GALNT11 GALNT3 GALNT7 GAN GAS7 GATAD2B GEM GFOD1 GFPT1 GGA2 GIMAP4 GIMAP7 GLCCI1 GLG1 GLIPR2 GLUD1 GMPS GNB1 GNB5 GNG5 GNLY GOLGA8A GPBP1L1 GPR132 GPR137B GPR171 GPR174 GPR183 GRAMD1B GRAP2 GSK3B GTF3C1 GYG1 GYPC GZMA GZMH H1-2 H1-3 H1-4 H3-3B H3C4 H4C3 HAVCR2 HCST HDAC1 HDGFL3 HECA HECTD4 HELZ HERPUD1 HERPUD2 HIP1 HIVEP1 HLA-A HLA-B HLA-DPA1 HLA-DPB1 HLA-DQA1 HLA-DQA2 HLA-DQB1 HLA-DRA HLA-DRB1 HLA-F HMGB1 HMGB2 HMGCS1 HNRNPA1 HNRNPLL HNRNPUL1 HOOK3 HOPX HP1BP3 HS2ST1 HSP90AA1 HSP90AB1 HSPA1A HSPA1B HSPA4 HSPA6 HSPA8 HSPB1 HSPD1 HSPE1 HSPH1 HUWE1 ICOS ID2 IFI6 IFNG IKZF1 IKZF2 IL12RB2 IL17RA IL18R1 IL18RAP IL2RG IL32 IL6ST IL7R INPP4B INTS6 IPCEF1 IQGAP1 ISG20 ITCH ITFG1 ITGA1 ITGA4 ITGAE ITGAL ITGB1BP1 ITGB2 ITGB7 ITK ITM2A ITPKB ITPR2 ITSN2 JAK1 JAKMIP2 JARID2 JAZF1 JPT1 JUN JUND KAT6A KCMF1 KCNQ5 KDM2A KDM4C KDM5D KDM6A KDM7A KIAA0825 KIF13B KIF21A KIF2A KIF3A KIR2DL4 KLF12 KLF2 KLF6 KLF9 KLHL24 KLRB1 KLRC2 KLRD1 KMT2A KMT2C KMT2E KPNA1 KPNA3 KRAS KRT86 KRTCAP2 KTN1 LAIR2 LAMP1 LARP4B LAYN LCK LCOR LCORL LCP1 LEMD3 LEPROTL1 LGALS1 LGALS3 LIMD2 LIME1 LMBR1 LMO4 LNPEP LPIN2 LPXN LRBA LRCH3 LRRFIP1 LRRFIP2 LSM14A LSP1 LUC7L3 LYST M6PR MACO1 MAF MAGT1 MAN1A1 MAN1A2 MAP3K3 MAP3K5 MAP4 MAP4K3 MAP4K4 MAPK8 MAPRE2 MAST4 MAT2A MATK MAZ MBD2 MBNL1 MBNL2 MBP MCL1 MCM9 MCPH1 MCTP2 ME2 MED13 MED13L MEGF9 MGMT MGST3 MIB1 MICU2 MIF MON2 MORF4L1 MORF4L2 MOSMO MPC1 MRPL1 MRPL18 MRPL41 MSN MT-ATP8 MT-CO2 MT-CO3 MT-CYB MT-ND1 MT-ND2 MT-ND3 MT-ND4L MT2A MTSS1 MVD MX2 MYCBP2 MYH9 MYL12A MYO1D MYO1E MYO1F MYO5A MYO6 MYO9A MYO9B N4BP2L2 NAA16 NAA50 NACA NAMPT NAP1L4 NCOA1 NCOR1 NDFIP1 NDUFA13 NDUFB2 NDUFB7 NDUFC2 NDUFV2 NEDD9 NEK1 NELL2 NEU1 NFAT5 NFATC2 NFKBIA NFKBIZ NICOL1 NIN NIPBL NKG7 NME7 NOP53 NPEPPS NR2C2 NR3C1 NR4A1 NR4A2 NR4A3 NSMCE2 NT5C2 NUP210 NUP58 NUP88 OASL ODF2L OPRM1 OSBPL3 OXNAD1 P4HA1 PACSIN2 PAFAH1B1 PAK2 PAN3 PATJ PBRM1 PBX4 PCED1B PCMT1 PCMTD1 PDE3B PDE4A PDE4D PDE7A PDE7B PDIA3 PDS5B PDXDC1 PELI1 PELI2 PER1 PEX14 PFKFB3 PFN1 PHF20 PHF21A PHF3 PHIP PHYH PIAS1 PIBF1 PICALM PIK3CD PIK3CG PIK3IP1 PIP4K2A PITPNB PJA2 PKIA PKM PKN2 PLAAT3 PLEK PLEKHA5 PLEKHG1 PLIN2 PLK3 PLP2 PLPP1 PMAIP1 PNISR POGZ POLR2A POU2F1 PPARG PPM1B PPM1L PPP1CA PPP1R15A PPP1R16B PPP1R18 PPP2R2B PPP3CA PPP3R1 PPP4R1 PPP4R3A PPP6R3 PRDM1 PRELID1 PRKAR2A PRKCA PRKCQ PRKD3 PRKX PRMT2 PRNP PRP4K PRXL2C PSMA7 PSMD5 PSPC1 PTBP2 PTEN PTMS PTPN1 PTPN22 PTPN4 PTPRA PTPRJ PTPRM PTTG1 PUM2 QTGAL R3HDM1 RAB2A RAB8B RAB9A RABAC1 RABGAP1L RAC1 RACK1 RALGAPA1 RANBP9 RAP1GAP2 RAP2A RAPGEF6 RASA1 RASSF1 RB1 RB1CC1 RBM38 RBM6 RBX1 RCOR1 REEP3 REL RELCH RELL1 RESF1 REV3L RGS1 RHOB RICTOR RILPL2 RIN3 RNASEK RNASET2 RNF115 RNF125 RNF13 RNF149 RNF168 RNF19A RNF213 RNF24 RNF38 RNMT RNPEPL1 ROCK1 ROCK2 RPL10 RPL10A RPL11 RPL12 RPL13 RPL13A RPL14 RPL15 RPL17 RPL18 RPL18A RPL19 RPL21 RPL22 RPL22L1 RPL23 RPL23A RPL24 RPL26 RPL27 RPL27A RPL3 RPL30 RPL31 RPL32 RPL34 RPL35 RPL36 RPL36A RPL37 RPL37A RPL38 RPL4 RPL41 RPL5 RPL7 RPL7A RPL8 RPL9 RPLP0 RPLP1 RPS10 RPS11 RPS12 RPS13 RPS14 RPS15 RPS15A RPS16 RPS17 RPS18 RPS19 RPS2 RPS20 RPS23 RPS24 RPS25 RPS26 RPS27 RPS27A RPS29 RPS3 RPS3A RPS4Y1 RPS6 RPS6KA5 RPS7 RPS8 RPSA RSBN1 RSBN1L RSRP1 RSU1 RTN3 RUNX1 RUNX3 RYBP S100A10 S100A11 S100A4 S100A6 SACM1L SAT1 SATB1 SBNO1 SCAF8 SCMH1 SEL1L3 SELENOS SENP5 SEPTIN11 SEPTIN6 SEPTIN7 SERF2 SERTAD1 SETBP1 SETD2 SETD5 SFXN1 SGCD SGMS1 SH3BGRL3 SIK3 SIRPG SKAP1 SKIC8 SKIL SLA SLAMF6 SLC12A2 SLC16A7 SLC19A2 SLC25A6 SLC2A13 SLC2A3 SLC2A4RG SLC35D1 SLC38A2 SLC75A1 SLC7A5 SLC9A9 SLFN12L SMAD2 SMAP2 SMARCA2 SMARCC1 SMC1A SMCHD1 SMURF1 SMURF2 SNX14 SNX9 SOCS1 SP140 SP3 SPAG1 SPAG9 SPEN SPPL3 SQLE SQSTM1 SREBF2 SRGAP3 SRGN SRRM1 SRSF3 SSBP4 ST3GAL1 ST3GAL5 ST6GAL1 ST8SIA1 ST8SIA4 STAG1 STAG2 STAT5B STAU2 STIM2 STIP1 STK17A STK38 STK39 STMN1 STRN3 STX12 STXBP5 SUN2 SYNE1 SYNE2 SYTL3 TAF1B TAGLN2 TALDO1 TANK TAOK1 TASOR2 TAX1BP1 TBCB TBCD TBL1XR1 TC2N TCF12 TCF20 TDG TENT5C TFDP2 TFRC TGFB1 THEMIS TIAM2 TIGIT TLE4 TLE5 TLK1 TM9SF2 TMEM117 TMEM156 TMEM160 TMEM50A TMEM65 TMEM87A TMSB10 TNF TNFAIP3 TNFRSF18 TNFSF8 TNFSF9 TNIK TNKS2 TNRC6B TNRC6C TNS3 TOB1 TOMM7 TOP2B TPD52 TPM3 TPM4 TPP2 TPT1 TRA2B TRERF1 TRIM22 TRIM24 TRPM7 TRPS1 TSC22D2 TSC22D3 TSHZ2 TSPAN14 TSPO TSPYL2 TTC17 TTC21B TTC39C TUBA1A TUBA1B TUBB TXN TXNIP TXNL4A UBA52 UBASH3B UBB UBC UBE2G1 UBE2W UBE3C UBL3 UBL5 UBR2 UBR5 UBXN7 UGP2 UQCR11 USP1 USP15 USP25 USP33 USP37 USP9X USP9Y UTY VAV1 VAV3 VEZT VIM VOPP1 VPS13B VPS13C VPS37B VTI1A WAC WDR26 XCL2 XYLT1 YAF2 YBX1 YBX3 YES1 YPEL5 YY1 ZBED4 ZBTB1 ZBTB16 ZBTB20 ZBTB44 ZBTB7A ZC3HAV1 ZDHHC20 ZEB1 ZFAND2A ZFAND6 ZFP36 ZFP36L1 ZFP36L2 ZFR ZFX ZFY ZFYVE28 ZMYM2 ZNF141 ZNF148 ZNF207 ZNF292 ZNF33B ZNF654 ZNF800 ZNF831 ZNRF1 ZNRF2 ZRANB2 ZRSR2 ZSWIM4
Column: jciinsight-10-176596-s246.xlsx-S11C-geneID

Genes (460): ABCA1 ABCC3 ABCG1 ABR ACKR3 ACTB ACTG1 ADGRE1 ADGRE3 AGFG1 AKIRIN2 AKR1B1 ALDH2 ALG9 ANKRD28 ANPEP AOAH AP1S2 APBB1IP APOC1 APOC2 APOE APP AQP9 ARIH1 ARL4A ATF3 ATP10A ATP1B1 ATP1B3 ATP5F1E ATP5MC2 ATP5MC3 ATP5MJ ATP6V0A1 AXL BCL2A1 BEX3 BHLHE41 BIRC3 BTBD9 C1QB C1QC CADPS2 CALR CAMK2D CARD16 CAST CBLB CCL18 CCL20 CCL3 CCL4 CD68 CD74 CD83 CD9 CDC42EP3 CEACAM21 CES1 CFD CH25H CHD1 CHRM3 CHST11 CIITA CKLF CNIH4 CNOT6L COMMD6 COTL1 COX17 COX7B COX7C COXFA4 CPE CPEB4 CPVL CRADD CRIP1 CSTA CTSB CTSD CTSZ CXCL5 CXCL8 CXCR4 CYB5A CYBB CYP51A1 CYTIP DCSTAMP DDX3X DDX3Y DECR1 DLC1 DNAJB1 DOCK4 DOK2 DTNA EDA EEF1B2 EEF1D EEF1G EGR1 EIF1 EIF1AY EIF3E ELOVL5 ELOVL7 EPB41L4A EREG ESYT2 EVL FABP3 FAU FBP1 FBXO11 FBXW7 FCGR3A FCHSD2 FDFT1 FFAR4 FGD4 FGL2 FGR FILIP1L FKBP5 FLT1 FLVCR2 FMN1 FN1 FOLR3 FOSB FPR1 FPR3 GAA GADD45B GAS7 GBP1 GBP2 GBP5 GCA GCH1 GCHFR GK GLDN GLRX GLUD1 GNA13 GPATCH11 GPNMB GPX3 H2AJ H3-3A H3-3B HAVCR2 HCST HEXB HIF1A HILPDA HINT1 HIPK1 HIVEP1 HIVEP2 HLA-A HLA-C HLA-DMA HLA-DOA HLA-DPA1 HLA-DPB1 HLA-DQA1 HLA-DQA2 HLA-DQB2 HLA-DRB1 HLA-DRB5 HLA-E HMOX1 HNRNPU HOMER1 HSPA1A HSPA1B HSPA8 HSPD1 HSPH1 ICAM1 IER3 IFI27 IFI30 IFI6 IGSF6 IKZF2 IL10RA IL1A IL1RN INSIG1 INTS6 IRAK3 IRF1 ISG15 ITGAE ITGB2 JAML JARID2 JUN KCNMA1 KDM2A KDM6A KLHL2 KRT10 LDLR LGMN LIPA LITAF LMNA LONRF3 LPCAT3 LSAMP LST1 LYST MACC1 MAN1A1 MAP3K8 MARCO MBP MCOLN1 MCUB METTL9 MGAT1 MNDA MPEG1 MRPL33 MS4A6A MT-CO2 MT2A MTPN MYL12A MYL12B MYO1F NACA NAP1L1 NCF1 NDUFA1 NDUFB1 NDUFS5 NDUFV2 NFAM1 NFAT5 NFE2L2 NFKB1 NFKBID NME2 NPM1 NR4A2 NR4A3 NRIP1 NRP1 NUCB1 NUMB NUPR1 OSM OXSR1 P2RY13 PAG1 PDE4B PDE4DIP PDGFD PDIA3 PDK4 PDLIM1 PFDN5 PHACTR1 PIK3R5 PITPNA PITPNC1 PKM PLAC8 PLBD1 PLD3 PLEK PLTP POLR2L PPARD PPIA PPP1R10 PPT1 PRSS21 PSAP PSMA6 PSMB9 PSME4 PTPRJ RABGEF1 RASGEF1B RASSF5 RBPJ RCAN1 RETN RFX2 RGS2 RMDN3 RNASEK RND3 RNF144B RPL10 RPL10A RPL11 RPL12 RPL13 RPL13A RPL14 RPL15 RPL17 RPL18 RPL18A RPL19 RPL21 RPL22 RPL23 RPL23A RPL24 RPL26 RPL27 RPL27A RPL28 RPL29 RPL3 RPL30 RPL31 RPL32 RPL34 RPL35 RPL35A RPL36 RPL36A RPL36AL RPL37 RPL37A RPL38 RPL39 RPL4 RPL41 RPL5 RPL6 RPL7 RPL7A RPL8 RPL9 RPLP0 RPLP1 RPLP2 RPS10 RPS11 RPS12 RPS13 RPS14 RPS15 RPS15A RPS16 RPS17 RPS18 RPS19 RPS2 RPS20 RPS21 RPS23 RPS24 RPS25 RPS27 RPS27A RPS27L RPS28 RPS29 RPS3 RPS3A RPS4X RPS4Y1 RPS5 RPS6 RPS7 RPS8 RPSA RSPO3 RSRP1 RTN1 S100A13 S100A8 S100A9 SAMSN1 SARNP SAT1 SEMA4A SEPTIN6 SERP1 SERPINA1 SERPING1 SFT2D1 SGMS2 SIPA1L1 SKAP1 SLC16A3 SLC1A3 SLC2A3 SLC43A2 SMIM26 SNRPD2 SPAG9 SPNS1 SQSTM1 ST3GAL6 STAT1 STAT3 STK17B STOM TAGLN2 TBXAS1 TEX14 TFRC TGFB1 TGFBI THBD TIAM1 TIMP1 TLN1 TMA7 TMBIM4 TNF TNFAIP6 TNFAIP8 TNFRSF10B TOMM20 TOMM6 TOMM7 TPRG1 TPT1 TRHDE TRPS1 TSC22D2 TSC22D3 TUBA1A TUBA1B TXN UBA52 UBL5 UQCRB USP37 USP9Y UTY VAMP5 VCAN WARS1 WSB1 YME1L1 ZBTB16 ZFAND5 ZFP36 ZFP36L2 ZFY ZNF331 ZSWIM6
Column: jciinsight-10-176596-s246.xlsx-S11D-geneID

Genes (984): A2M ABCA10 ABCA6 ABCA8 ABCC3 ABCC9 ABCE1 ABHD2 ABHD5 ABL1 ABL2 ABLIM3 ABTB2 ACP5 ACSL4 ACSS3 ACTA2 ACTB ACTN4 ADAMTS1 ADAMTS12 ADAMTS2 ADAMTS4 ADAMTS8 ADAMTS9 ADAMTSL2 ADAMTSL3 ADARB1 ADGRB3 ADH1B ADIRF ADK ADM AEBP2 AFAP1 AGAP1 AGFG1 AGMO AGO3 AGPS AHCTF1 AHNAK AKAP12 AKAP6 AKAP9 ALCAM ALDH1A1 ALDH7A1 ALG13 ALKAL2 AMOTL1 ANGPT1 ANK2 ANKDD1A ANKH ANKRD17 ANO6 ANTXR1 AOX1 APOC1 APOD APOE APP ARAP2 ARFGAP3 ARHGAP10 ARHGAP26 ARHGAP42 ARHGEF26 ARHGEF6 ARID1B ARID4A ARL17B ARL6IP5 ARMC8 ARPC1B ARPC3 ARPC5 ASCC3 ASH1L ASPN ATAD2 ATOSA ATP11A ATP13A3 ATP1B1 ATP1B3 ATP2A2 ATP5MC2 AUH AUTS2 AXIN2 AXL AZI2 B2M B3GNT5 B4GALT5 BACH1 BACH2 BAG2 BCL2L1 BCL3 BCL6 BCLAF1 BEX3 BHLHE40 BICC1 BIRC6 BMP5 BMPER BMPR2 BNC2 BNIP3L BRAF BRWD1 BTBD1 BTBD9 BTG1 BTG2 BZW2 C11orf96 C14orf132 C1QA C1QB C1R C1orf56 C3 C7 CAB39L CACNA1D CACNA2D3 CACNB2 CALCOCO1 CAPZA2 CARMIL1 CASS4 CAVIN2 CBFB CBR4 CCBE1 CCDC102B CCDC138 CCDC186 CCDC68 CCL11 CCL2 CCN1 CCN4 CCNG2 CCNH CCNI CCNL1 CCR1 CCT2 CD14 CD46 CD55 CD63 CD74 CD9 CDC42SE1 CDK17 CDK6 CDK8 CDKN1A CEBPB CEBPD CEMIP CEP126 CFAP69 CFD CH25H CHD1 CHD9 CHI3L2 CHPT1 CHST11 CHSY1 CHSY3 CIRBP CITED2 CITED4 CKB CLASP2 CLIP1 CLIP2 CLK1 CLTC CLU CMIP CMSS1 CNKSR2 COBL COL18A1 COL1A1 COL1A2 COL21A1 COL24A1 COL27A1 COL3A1 COL4A2 COL5A3 COL6A6 COL8A1 COLEC12 COX7C CPEB2 CPNE8 CREB3L2 CREBRF CREM CRIM1 CRIP1 CRISPLD2 CRYBG3 CSF1 CSGALNACT1 CSNK1A1 CST3 CSTB CSTF3 CTNNB1 CTPS1 CTSB CTSC CTSD CTSL CTSS CTTNBP2 CYBA CYCS CYP4B1 CYP7B1 CYRIB CYSTM1 DACH1 DAPK2 DCLK1 DDAH1 DDIT4 DDX21 DDX3X DEPP1 DGKD DISP1 DLC1 DLGAP1 DNAI3 DNAJA1 DNAJB4 DNMBP DNMT1 DPP6 DPYSL2 DPYSL3 DUSP1 DYNC2LI1 EBF1 EDIL3 EDNRA EEF1G EEIG2 EFEMP1 EID1 EIF2AK3 EIF3E EIF4A1 EIF5 ELL ELL2 ELOC ELOVL5 EML4 EMP1 ENC1 ENG ENOX1 ENPEP EPAS1 EPB41L3 EPHA3 ERG ESYT2 ETHE1 ETV1 ETV6 EVA1C FABP4 FAM110B FAM13A FAM20A FAM20C FAP FARP1 FAT1 FAT4 FAU FBN1 FBP1 FBXL17 FBXL20 FCHSD2 FER FERMT2 FGF7 FHL1 FHL2 FHOD1 FIBIN FIGN FKBP5 FMO2 FN1 FNDC3A FNIP1 FOS FOSB FOXK2 FRMD4B FRMD6 FST FSTL1 FSTL3 FUBP1 FYN G0S2 GAB1 GADD45A GALNT10 GALNT2 GAS6 GAS7 GATA6 GCNT1 GEM GFPT1 GFPT2 GLI2 GLIS3 GLRX GLUL GNA12 GNAI1 GNAQ GOLGA8A GPC3 GPCPD1 GPM6B GPSM2 GRB10 GRB2 GRIA1 GRK5 GRN GSN GSTM3 GTF2F2 GTPBP4 GUCY1A2 GULP1 H2AC20 H4C3 HAS2 HBEGF HBP1 HEATR1 HES4 HEYL HGSNAT HIF3A HILPDA HIVEP2 HIVEP3 HLA-A HLA-B HLA-DPA1 HLA-DPB1 HLA-DQA1 HLA-DQA2 HLA-DQB1 HLA-DRA HLA-DRB1 HLA-DRB5 HMGB2 HMGCLL1 HNRNPF HNRNPLL HP1BP3 HPSE2 HSPA1A HSPD1 HSPE1 HSPG2 HTRA3 HYCC1 IARS1 IER2 IER3 IER5 IFI16 IFITM2 IFITM3 IGF1R IGFBP5 IGFBP7 IL15RA IL16 IL1RAP IL7 INMT INSR IPO7 IQSEC1 IRF2BP2 IRF2BPL ITGA1 ITGA2 ITGA9 ITSN1 JAG1 JAK1 JAK2 JARID2 JMJD1C JUN KALRN KANK2 KANSL1 KAT6B KAZN KCNMB4 KCTD16 KCTD20 KDM3B KDM6A KHDRBS3 KIAA0040 KIAA0408 KIF13A KIF26B KIFC3 KITLG KLF2 KLF3 KLHL24 KLHL29 KSR1 LAMA2 LAMC3 LARGE1 LARP1B LARP4 LBH LDB2 LDLR LDLRAD4 LHFPL6 LIF LIMCH1 LIMS1 LITAF LMO4 LMO7 LPAR1 LPCAT2 LPP LRCH1 LRFN5 LRP4 LRRFIP1 LRRK1 LRRN3 LSAMP LTBP1 LTBP2 LUZP1 LYN LYZ MACF1 MACROD2 MAF MAL MALRD1 MAMDC2 MAMLD1 MAOA MAP2K3 MAPK10 MAPRE2 MARCKS MAST2 MAST4 MAT2A MBD5 MCCC1 MCL1 MCOLN2 MDM4 MDN1 ME3 MEIS1 MEOX2 MERTK MEST METRNL MGP MGST1 MICAL2 MICAL3 MIDN MIF MINDY4 MITF MME MMP19 MMP23B MOB3B MOB4 MOK MOSMO MOXD1 MPDZ MPHOSPH6 MPRIP MT-ATP6 MT-ATP8 MT-CO1 MT-CO2 MT-CO3 MT-CYB MT-ND3 MT-ND4L MT-ND5 MT1E MT1M MT1X MTHFD1L MTHFR MUSK MYC MYH10 MYO10 MYO1D MYO6 NAA15 NAA25 NABP1 NAMPT NBR1 NCALD NCAM2 NCEH1 NCOR2 NDFIP1 NDRG2 NDUFAF2 NEB NEBL NEK7 NFATC2 NFE2L2 NHS NKD1 NLGN4Y NMRK1 NNMT NOL10 NOLC1 NOP10 NPNT NR2F2 NR4A1 NR4A2 NR4A3 NRF1 NRP1 NSMAF NTNG1 NUPR1 NXN OGN OPHN1 OSBPL6 OSBPL9 OSMR PACS1 PALLD PALM2AKAP2 PAM PARK7 PARP14 PAWR PBX1 PBX3 PCDH15 PCDH7 PCED1B PCMTD1 PCMTD2 PCNX4 PCSK5 PDE4D PDE7A PDE7B PDGFRA PDK4 PDZRN3 PEBP1 PER3 PFDN2 PFN1 PGAP1 PHACTR3 PHEX PHF20 PHF21A PHLDA1 PHLDB2 PID1 PIK3R1 PIM1 PISD PITPNB PITPNC1 PKN2 PKNOX2 PKP4 PLAUR PLCB4 PLEKHA2 PLEKHA5 PLEKHH2 PLPP1 PLPP3 PLS3 PLSCR4 PLXDC2 PMM2 PNN PNPT1 PNRC1 POSTN PPARD PPARGC1A PPDPF PPIC PPM1B PPM1K PPP1CB PPP1R15A PPP1R21 PPP3CC PPP3R1 PPRC1 PREX2 PRG4 PRKAG2 PRKCE PRPF38B PRRG1 PRRX1 PSME4 PTBP3 PTCH1 PTCHD4 PTEN PTGDS PTGIR PTGS2 PTPN1 PTPN13 PTPRD PTPRE PTPRG PTPRK PTX3 PUM3 PUS7 RAB27A RAB8B RAC1 RACK1 RALGAPA1 RANBP2 RANBP3L RAP2A RAPGEF2 RAPGEF5 RARA RARRES2 RASAL2 RBM3 RBMS1 RBMS3 RCAN2 RDH10 RERG RFX2 RGCC RGL1 RGN RGS2 RHOB RHOBTB3 RHOJ RIF1 RIN2 RIN3 RND3 ROBO2 ROR2 RORA RPL10 RPL10A RPL12 RPL13 RPL13A RPL15 RPL17 RPL18 RPL21 RPL22 RPL23 RPL24 RPL27A RPL28 RPL3 RPL30 RPL31 RPL34 RPL35A RPL36 RPL36A RPL37 RPL37A RPL38 RPL39 RPL41 RPL7 RPL7A RPLP0 RPLP1 RPLP2 RPN1 RPS10 RPS11 RPS12 RPS14 RPS15A RPS16 RPS17 RPS18 RPS2 RPS20 RPS21 RPS23 RPS27 RPS27A RPS28 RPS29 RPS3 RPS3A RPS4X RPS6KA2 RPS6KA5 RPS7 RPS8 RPS9 RRP12 RSPO2 RSU1 RTN4 RUFY3 RUNX1 S100A11 S1PR3 SAMD4A SAMHD1 SANBR SCFD2 SCMH1 SCN7A SDAD1 SDK2 SEC24D SELENOP SEMA3D SEMA5A SEMA6A SENP5 SENP6 SEPTIN6 SERPINA3 SERPINE1 SESN3 SFPQ SFT2D2 SGCA SGCD SGCG SGIP1 SGK1 SGMS1 SGMS2 SH3BGRL3 SH3D19 SH3PXD2A SH3PXD2B SH3RF3 SIK3 SLC16A12 SLC16A7 SLC1A3 SLC20A2 SLC25A27 SLC35F1 SLC38A2 SLC40A1 SLC44A1 SLC60A2 SLCO3A1 SLIT2 SLK SMARCA2 SMG6 SMIM14 SMIM3 SMIM41 SMOC2 SMTN SNAP25 SNCA SOBP SOCS3 SOD1 SORT1 SPARC SPARCL1 SPATA6 SPINT2 SPRED1 SPRY1 SPTBN1 SQSTM1 SRGAP1 SRSF2 SSBP3 SSH1 SSH2 ST13 ST3GAL1 ST6GALNAC5 STAG2 STARD13 STEAP2 STEAP4 STK3 STON1 STXBP4 STXBP5 SULF1 SUSD6 SVEP1 SVIL SYF2 SYNE1 SYTL2 TANK TASOR2 TASP1 TBC1D22A TBC1D4 TBL1XR1 TBX5 TCEAL4 TCF21 TCP11L2 TENM2 TENM3 TENT5A TERF2IP TEX14 TFDP2 TFRC TGFBR2 TGFBR3 TGM2 THBS1 THBS2 THSD4 TIGAR TIPARP TIPE3 TLN1 TMEM165 TMEM51 TMEM87B TMEM98 TMOD3 TMT1A TNC TNFRSF11B TNFRSF12A TNFRSF19 TNFSF13B TNS3 TNXB TOMM7 TPT1 TRABD2B TRAK2 TRIO TRPC4 TRPS1 TSC22D1 TSC22D3 TSHZ2 TSHZ3 TSPAN8 TSPO TTC17 TTC3 TTC39C TTLL7 TUBB6 TULP2 TXN TXNDC16 TXNIP TXNRD1 TYMP UBASH3B UBE2E2 UBE2H UBR1 UCK2 UGCG UGGT2 UNC5C URB1 USP15 USP33 USP36 USP37 USP47 USP53 USP9Y UTY VAMP8 VASN VAV2 VCL VEGFA VEGFD VMP1 VPS37B WARS1 WDR43 WWP1 XPR1 YAP1 YBX3 YTHDF3 ZBTB16 ZBTB7C ZEB1 ZFAND3 ZFP36L2 ZHX2 ZHX3 ZMAT3 ZMYM2 ZNF10 ZNF106 ZNF141 ZNF22 ZNF302 ZNF331 ZNF410 ZNF521 ZNF608 ZNF704 ZNF800 ZSWIM6
Column: jciinsight-10-176596-s246.xlsx-S11F-geneID

Paper: PMC12128974 (part 5 of 5)
